Paper: PMC7935859
Gene lists read by software from the paper's tables and supplementary files (Rummagene). Names were converted to human gene symbols, whatever the organism studied; row order is not kept.

Column: 41598_2021_Article_84242.nxml--Combination
Caption: Figure **4**  Combinations of predictors used in Fig. 4 and model-based estimates of % CAR. For ease of readability, CAR is expressed here as a percent (100 × CAR)C1C2C3C4C5C6C7C8C9
Genes (7): C2, C3, C4A, C5, C6, C7, C9
